Source: Rummagene, which extracts columns of genes from supplementary tables. Genes are given as human symbols even where the study used another organism, and not in the table's order.

Genes (8): BIRC2 CASP8 NFKB1 TLR3 TLR4 TNFRSF10B TNFRSF25 TRAF2
Column: 12967_2022_3431_MOESM12_ESM.xls-outTab-Table_S3_Prognostic_values_of_Necroptosis-related_genes
Caption: and the details were shown in Additional file 10: Fig. S1 and Additional file **12**  Additional file 12. Supplementary Table S3. Prognostic values of Necroptosis-related genes

Genes (467): ABCA7 ABCD1 ABCF3 ABHD17B ACADM ACBD4 ACOT11 ADAM9 ADAMTS13 ADAP1 ADCY4 ADH5 ADM5 AGAP3 AGGF1 AGL AKAP5 ALG3 ALOX12 AMD1 ANKRD13D ANKRD24 ANKRD65 AP3B1 AP5M1 AP5Z1 APOL6 APPBP2 AQP7 ARF1 ARF4 ARFIP1 ARHGAP45 ARL15 ARRDC1 ARSK ASAH1 ASB6 ASCC3 ASPG ATAD5 ATG4B ATG4C ATG9A ATP13A1 ATP6AP1 ATP6V1B2 ATP6V1C2 AZI2 B3GALT6 B3GAT3 BBS7 BCAP31 BCAS2 BGLAP BICDL1 BIRC2 BMP2K BRAT1 BRD4 BRD9 C1orf35 C3orf38 C4orf46 C5orf24 CAAP1 CAND1 CANX CAPN10 CAPS CAPZA1 CASP3 CAST CATSPERQ CBR4 CCAR2 CCDC154 CCDC78 CCM2 CCNC CCNF CCNG1 CCNYL1 CCS CDC27 CDC42SE2 CDIPT CEBPA CENPT CEP57L1 CHAC2 CHMP2B CHST14 CHTF8 CLDN9 CLINT1 CLK3 CNNM3 CNOT3 CNOT6 CNOT8 COPS4 COPS6 COPS7B COX19 CPD CRTC2 CSNK1A1 CSNK1G3 CTTNBP2NL CUL9 CXXC5 CYB5R4 CYP2W1 DAGLB DAPP1 DBP DCPH1 DDAH2 DEF8 DENND4B DENND6B DHX15 DHX38 DLAT DMPK DMWD DNAJA3 DNM1 DOCK6 DOCK7 DPH7 DPM2 DPP7 DRD4 DSC2 DTD2 DTWD2 DVL3 DYNC1LI1 ECHDC1 EDEM1 EEIG2 EIF2AK3 EIF4E3 ENKD1 ENO3 ENTPD7 EPB41L2 ERAP1 ERCC4 ETNK1 EVI5 FAF2 FAM110D FAM135A FAM13B FAM151A FAM3A FAM50A FASTK FBRS FBRSL1 FBXL17 FBXL5 FBXL6 FBXW11 FBXW4 FEM1C FKBP8 FPGT FSCN2 G3BP1 G3BP2 GALNT3 GALNT7 GALT GDAP1L1 GDI1 GIN1 GNA13 GNAI3 GNB2 GNG12 GOLPH3L GRB7 GRIN2C GSKIP GSTCD GTF2B GTF3C5 HAUS1 HDAC10 HDAC6 HEATR5A HIGD1A HMGCR HSF4 HSPA8 IDE IDUA IFNGR1 IGSF9 IL33 INAFM1 INO80E INPP5E INTS1 IPO11 JAG2 KAT8 KBTBD8 KCNH2 KCTD13 KIAA0825 KIF2A KIFC2 KLF3 KMT5C LCAT LEMD3 LEPROTL1 LGR4 LIME1 LITAF LMBR1L LMNTD2 LRCH4 LRRC40 LTB4R LUZP1 LYSMD3 MAD1L1 MAFK MAN2A1 MAN2C1 MANEA MAPK1 MAT2B MAU2 MC1R MEPCE METTL25B MFAP3 MIER1 MIER2 MIIP MOB2 MOGS MROH6 MSANTD1 MTHFSD NAIF1 NAMPT NAPRT NAPSA NBN NCOA7 NDOR1 NECAB3 NEK8 NIN NISCH NOL3 NPIPB11 NPR1 NSMF NSUN5 NT5DC1 NTN5 NUP54 OTUD5 OXCT1 P4HA1 PABPC1L PAFAH1B2 PALMD PANK3 PARP10 PCED1A PCGF1 PCP2 PDZD7 PGM2 PHF12 PHKG1 PHLDB3 PIDD1 PIGN PLEC PLOD3 PLSCR3 PLXNA3 PNPLA7 POC1B POFUT2 POLM POLR2B POLR2H POLR2J POR PPA2 PPIP5K2 PPP1R35 PPP2CA PPP2CB PPP2R1B PRICKLE3 PRR12 PRR14 PRRX2 PSMG3 PTOV1 RAB11B RALGDS RAP1GDS1 RASSF7 RBM17 RBM7 RCHY1 REP15 REXO4 RFX1 RFXANK RGL2 RGS19 RHOA RNF138 RNF141 RNF187 RNF208 RNF224 RNPEPL1 RP9 RSBN1 RTKN SACK1F SACM1L SARAF SART1 SCAF1 SEC24A SEC24B SELENOF SENP8 SERPINB8 SETD1A SF3A2 SHARPIN SIN3B SLAIN2 SLC10A3 SLC10A7 SLC12A9 SLC25A24 SLC25A46 SLC30A5 SLC30A7 SLC30A9 SLC36A4 SLC4A7 SLC71A1 SLX9 SMAD1 SMAD2 SNAPC4 SNX8 SPA17 SPOPL SPOUT1 SRBD1 SREK1IP1 SRFBP1 SRGAP2C SRP72 SSNA1 SSR1 STK25 STRN4 STX1A STX1B STX4 STXBP5 SUCLG2 SURF2 SWI5 TAF1B TAF1C TAOK2 TBC1D10B TBC1D13 TBC1D17 TBX6 TDRD6 THAP12 TIGD2 TJAP1 TLR3 TMCC2 TMED4 TMED5 TMEM120A TMEM145 TMEM150A TMEM184A TMEM198 TMEM71 TMEM91 TMPRSS9 TMUB1 TMX1 TNFRSF25 TNIP3 TNK2 TNPO1 TNRC18 TOLLIP TRAF2 TREX2 TRIP10 TSC22D4 TSPAN11 TSPYL2 TTC1 TTLL10 TUBG2 TUT1 TXNL1 UBA3 UBE2J1 UBE2K UBTD2 UBXN2A UCN ULK1 UQCRC1 URGCP USP1 USP20 USP33 USP38 VAC14 VPS4B WDR83 WFDC10B XAB2 YEATS4 YIPF5 ZBTB48 ZC3H12C ZC3H3 ZDHHC1 ZFTRAF1 ZFYVE16 ZMIZ2 ZNF142 ZNF184 ZNF212 ZNF282 ZNF316 ZNF335 ZNF358 ZNF646 ZNF775 ZNF777 ZNF783 ZNF862
Column: 12967_2022_3431_MOESM13_ESM.xls-genes_A_and_C-Table_S4_TCGA_genes_A_and_C
Caption: using an unsupervised clustering method based on the expression of prognostic DEGs (Additional file **13**)  Additional file 13. Supplementary Table S4. 475 prognostic genes grouped into signature genes A and C

Genes (33): AURKA AXL BIRC2 BIRC3 CASP8 CDC37 CHUK FADD FAS FASLG GSK3B HSP90AA1 IFNB1 IKBKB MAP3K7 MLKL MYC NFKB1 PGAM5 RIPK1 RIPK3 TAB1 TAB2 TLR3 TLR4 TNF TNFRSF10A TNFRSF10B TNFRSF21 TNFRSF25 TRADD TRAF2 TYRO3
Column: 12967_2022_3431_MOESM11_ESM.xls-Sheet1-Table_S2_Necroptosis-related_genes
Caption: from previous publications [4, 8]. The details of NRGs are shown in Additional file **11**  Additional file 11. Supplementary Table S2. 33 necroptosis-related genes

Paper: PMC9118791
